Source: Rummagene, which extracts columns of genes from supplementary tables. Genes are given as human symbols even where the study used another organism, and not in the table's order.

Genes (28): NRBF2 PPARD SAP25 MIIP PRKACB RCAN3 EID2 GSTA1 LMNB2 DBF4B PRKCZ NEK6 DHFR BNIP3 UAP1 CCNE1 NKIRAS1 PRKACA AGTRAP PHB1 CCNJ HNRNPL GON4L ACOT8 TXNL1 THAP1 MAPK3 CDC7
Column: mmr-12-05-7247.nxml--Symbol
Caption: proteins were identified. Information regarding the numbered spots is presented in Tables I and **II**  Differently expressed proteins associated with PKC-β2 and involved in molecular mechanisms in human umbilical vein endothelial cellsMAPK3DBF4BCDC7PPARDHSP7ENKIRAS1

Genes (5): DBF4B MAPK3 NKIRAS1 CDC7 PPARD
Column: mmr-12-05-7247.nxml--Protein_name

Paper: PMC4626174
